Paper: PMC2675914
Gene lists read by software from the paper's tables and supplementary files (Rummagene). Names were converted to human gene symbols, whatever the organism studied; row order is not kept.

Column: v1.xml-Table_2-Gene
Genes (10): ACE CETP GNB3 KCNE1 KCNE4 KCNE5 KCNH2 MMP2 NOS3 SLN
